Gene lists read by software from the paper's tables and supplementary files (Rummagene). Names were converted to human gene symbols, whatever the organism studied; row order is not kept.

Genes (10): CCR1 GCGR ESR1 SOCS3 CXCR4 GNAI1 ADCY1 COL1A1 PTGER3 CD44
Column: ijgm-14-4653.nxml--Upregulated_DEG
Caption: D. The top 10 hub genes and the corresponding node degrees are shown in **Table 1**  The Top 10 Hub Genes in PPI NetworksGene SymbolSTAT1IRF7HERC6IRF9USP18ISG15IFIT1HERC5OAS1IFIT3

Genes (10): IRF7 HERC5 STAT1 IRF9 USP18 ISG15 OAS1 IFIT1 IFIT3 HERC6
Column: ijgm-14-4653.nxml--Unnamed_2
Caption: D. The top 10 hub genes and the corresponding node degrees are shown in **Table 1**  The Top 10 Hub Genes in PPI NetworksGene SymbolSTAT1IRF7HERC6IRF9USP18ISG15IFIT1HERC5OAS1IFIT3

Paper: PMC8380629
